Source: Rummagene, which extracts columns of genes from supplementary tables. Genes are given as human symbols even where the study used another organism, and not in the table's order.

Genes (7): CLU, DHCR7, ME1, PRLR, VCAN, VDR, VLDLR
Column: vetsci-12-01136.nxml-Table_2-Gene

Genes (7): APOA4, CLU, CYP1A2, HPX, ORM1, PHGDH, VCAN
Column: vetsci-12-01136.nxml-Table_3-Gene

Paper: PMC12737723
